Paper: PMC13693042
Gene lists read by software from the paper's tables and supplementary files (Rummagene). Names were converted to human gene symbols, whatever the organism studied; row order is not kept.

Column: 12916_2026_5095_MOESM6_ESM.xlsx-Sheet1-gene
Genes (413): A2M, ABCC5, ABHD12, ACOT13, ACP2, ACP5, ADAM9, ADAMDEC1, ADM, AGPAT2, AKR1A1, AKR1B1, ALDH1A1, ANKRD28, ANXA2, AP1B1, AP2A2, AP2M1, AP2S1, APOC1, APOE, ARL4C, ARL6IP5, ARL8A, ARPC5, ASAH1, ASPH, ATOX1, ATP5MC3, ATP6AP1, ATP6AP2, ATP6V0B, ATP6V0D2, ATP6V0E1, ATP6V1A, ATP6V1D, ATP6V1F, B2M, BAD, BAIAP2, BCAP31, BLOC1S2, BLVRB, BRI3, C1QA, C1QB, C1QC, C2, C3AR1, CALM3, CALR, CALU, CANX, CAPG, CCL13, CCL18, CCPG1, CD151, CD163, CD164, CD59, CD63, CD74, CD81, CD84, CD9, CD99, CDC50A, CDS2, CEBPA, CES1, CFD, CHCHD10, CHCHD6, CHLSN, CHPT1, CIAO2A, CLTA, CMKLR1, COLEC12, COMT, CORO1C, COX5A, COX6C, COXFA4, CPM, CPVL, CREG1, CSF1, CSTB, CTSA, CTSB, CTSC, CTSD, CTSF, CTSH, CTSL, CTSS, CTSZ, CXCL1, CXCL16, CYB561A3, CYBA, CYP27A1, DAB2, DAD1, DARS1, DBI, DDB1, DDRGK1, DENND2D, DHRS7, DNAJB1, DNASE2, DPP7, DST, DUSP23, DYNLRB1, EMC3, ENG, ENO1, EPAS1, EPHX1, F13A1, FABP3, FABP5, FAH, FAM20C, FARP1, FCER1G, FCGR2B, FCGR3A, FCGRT, FCHO2, FOLR2, FPR3, FTH1, FTL, FUCA1, FUCA2, FUOM, GAA, GADD45G, GAL3ST4, GCHFR, GDE1, GDF15, GLB1, GLMP, GLUL, GM2A, GNB4, GNPDA1, GPNMB, GPR137B, GPX1, GPX3, GPX4, GRN, GSTO1, GSTP1, GUSB, GYPC, HACD3, HAVCR2, HEBP1, HEXA, HEXB, HINT1, HLA-A, HLA-DMA, HLA-DMB, HLA-DOA, HLA-DPA1, HLA-DPB1, HLA-DQA1, HLA-DQA2, HLA-DQB1, HLA-DRA, HLA-DRB1, HM13, HMOX1, HNMT, HPGDS, HS3ST2, HSD17B14, HSD17B4, HSP90B1, IDH1, IER3IP1, IFI27L2, IGF2R, IGSF6, IL18BP, IQGAP2, ISCU, ITGB5, ITM2B, JPT1, KCNJ5, KCNMA1, KIAA0930, KLHDC8B, KTN1, LAIR1, LAMP1, LAMP2, LAMTOR5, LAPTM5, LDHB, LGALS1, LGALS3, LGMN, LHFPL2, LILRB4, LILRB5, LIPA, LMBRD1, LRPAP1, LYSET, M6PR, MACROH2A1, MBD4, MCFD2, MDH1, ME1, MESD, MFSD1, MGAT4A, MGLL, MGST2, MGST3, MITF, MMD, MPC2, MPP1, MRPL34, MS4A4A, MS4A6A, MSR1, MT-CO1, MT-CO2, MT-CO3, MT-ND4, MTCH2, MYDGF, NAA20, NAGK, NAGLU, NDFIP1, NDUFAB1, NDUFB2, NDUFB7, NDUFC2, NEK6, NENF, NOP10, NPC1, NPC2, NPL, NTAN1, NUCB1, ORMDL2, OSTC, OTOA, P4HB, PCBD1, PCYOX1, PDIA4, PDIA6, PDXK, PEBP1, PEPD, PHACTR4, PIK3IP1, PITHD1, PKD2L1, PKM, PLA2G15, PLA2G7, PLAU, PLBD2, PLD3, PLEKHB2, PLIN2, PLPP3, PLTP, PLXNC1, PMP22, PNKD, POLG2, POMP, PON2, POR, PPIB, PPT1, PRDX1, PRDX3, PRDX4, PRXL2A, PSAP, PSMD7, PSMD8, PTAFR, PTMS, RAB32, RAB42, RABEP1, RAP2B, RARRES1, REPIN1, RMDN3, RND3, RNF13, RNF130, RNH1, RPN1, RPN2, RPS27L, RRAGD, S100A11, SCARB1, SCD, SCPEP1, SDC2, SDC3, SDCBP, SDS, SEC61G, SELENOT, SEM1, SEPHS2, SERPINF1, SGPL1, SH3PXD2A, SIRPA, SKIC3, SLAMF7, SLAMF8, SLC15A3, SLC16A3, SLC17A5, SLC18B1, SLC25A24, SLC31A1, SLC35F6, SLC37A2, SLC38A6, SLC40A1, SLC48A1, SLC66A3, SLC7A8, SLCO2B1, SMIM30, SMS, SNX29, SOAT1, SOD1, SPCS2, SPP1, SSR4, ST14, STX3, SUCNR1, SUMF1, SUMF2, SYNGR2, TALDO1, TCN2, TDP2, TFPT, TGFBI, TIMP2, TMBIM1, TMBIM6, TMED10, TMED2, TMED9, TMEM140, TMEM144, TMEM147, TMEM176A, TMEM176B, TMEM50A, TMIGD3, TNS1, TNS3, TPP1, TRAM1, TRAPPC3, TREM2, TRIM47, TSPAN14, TSPAN4, TUBA1B, TUBB, TXN, UBB, UCP2, UGCG, UNC93B1, UQCR11, USF2, VAMP8, VAT1, VCP, VEGFB, VIM, VKORC1, VOPP1, VSIG4, WASHC5, ZFAND5
